Source: Rummagene, which extracts columns of genes from supplementary tables. Genes are given as human symbols even where the study used another organism, and not in the table's order.

Genes (5): LHX8, ZIC1, ASCL1, GHSR, SST
Column: main.nxml--Unnamed_0
Caption: controls and CIN3 and cervical cancer ROC curves were made and AUCs were calculated (**Table 3**)  The area under the curve (AUC) and 95% confidence interval (95%-CI) of all methylation markers in full void urine, urine sediment and urine supernatant for the detection of CIN3 and cervical cancer. Samples with a Cq of ACTB > 32 were excluded from analysis. AUCs in bold represent the fraction in which the specific marker performed bestASCL1GHSRLHX8SSTZIC1

Paper: PMC7082622
